Gene lists read by software from the paper's tables and supplementary files (Rummagene). Names were converted to human gene symbols, whatever the organism studied; row order is not kept.

Genes (8): ACTB B2M GATA1 GYPA KIT MYC RPS14 UBC
Column: 2019_239970_BOUSSAID_SUPPL_TABS4.xlsx-Sheet_1-Unnamed_9

Genes (143): ABCB10 ABHD4 ACHE ACOX3 ACP5 ACTN3 ADD2 ADK ALAS2 AMHR2 ANK1 AP5S1 APPL2 AQP8 ARHGAP23 ASB1 ATCAY ATG4D ATP8A1 ATP8A2 BACH1 BBS4 BCL2L1 BTG2 CCDC88C CCRL2 CDC42EP2 CDK19 CDKL1 CLN8 CTSF DAAM1 DENND2C DHRS11 DOP1B EIF2AK1 EPB41 EZH1 FAHD1 FAM117A FBXL19 FHDC1 FLI1 FMO5 GLIPR2 GPR146 GRK5 GUCD1 GYPA HAGH HIC2 ICAM4 IFT20 IL4 KMT5C LMNA LYSMD1 MAFK MARCHF2 MARCHF8 MBOAT2 MEGF11 MGARP MGRN1 MIMS2 MKNK1 MOB3C MTFR1 MTHFR N4BP2L1 NAGA NAV2 NCOA4 NDRG3 NECAP2 NINL NT5C3A ORMDL3 OTUD5 P2RX7 PARP14 PDIA2 PHF21A PLCG2 PLEKHM3 PLEKHO2 PPOX PPP1R15A PRDX2 PREX1 PSMF1 RAB36 RAB3IL1 RGS11 RHOF ROPN1L RPH3AL SFXN4 SLC16A10 SLC22A3 SLC22A4 SLC44A2 SLC46A3 SLC4A1 SLC52A3 SLC6A9 SLC9A1 SLCO2B1 SNCA SOAT2 SPAG17 SPECC1 SPTA1 SPTB SPTY2D1 SSH1 TBC1D24 TMCC2 TMEM120B TMEM140 TMEM150A TMEM184A TMEM198 TMEM278 TRIM10 TSNAXIP1 TSPAN33 TUBB1 TUBB3 TULP2 TXNRD2 UBA7 UBE2L6 UFSP1 VWA7 WBP2 WIPF1 WIPI1 YPEL1 YPEL2 YPEL4 ZFAND6 ZNFX1
Column: 2019_239970_BOUSSAID_SUPPL_TABS2.xlsx-GATA1_targets_-_genesets-Unnamed_1

Genes (73): ABCB10 ABHD4 ACHE ACP5 ACTN3 AKAP5 ALAS2 AMHR2 AP5S1 APPL2 AQP8 ARHGAP23 ARHGEF2 ATCAY ATP8A1 BCL11A BTG2 CASP7 CCDC88C CDC42EP2 COA6 CRIP1 CTSF DHRS11 FAM117A FLI1 GLIPR2 GPR146 GYPA HAGH HEATR1 ICAM4 IL4 LGALS1 MBOAT2 MCMBP MGARP MKNK1 MTFP1 N4BP2L1 NAV2 PDIA2 PLCG2 PLEKHO2 PPP1R15A PREX1 PSMF1 RGS11 RHOF RPH3AL SLC46A3 SLC4A1 SLC52A3 SLC9A1 SLCO2B1 SOAT2 SPTB TBC1D1 TMCC2 TMEM120B TMEM140 TMEM184A TMEM198 TMEM278 TSPAN33 TUBB1 TUBB3 TULP2 UBE2L6 WIPI1 YPEL1 YPEL2 YPEL4
Column: 2019_239970_BOUSSAID_SUPPL_TABS2.xlsx-GATA1_targets_-_genesets-Unnamed_3

Genes (17): ANGPT1 CALCRL CDK6 CELA1 CLEC10A EHF GATA2 GNA14 GRHL2 ICA1L IQGAP2 KIT LYL1 MMP14 PTPRS SASH3 TGM2
Column: 2019_239970_BOUSSAID_SUPPL_TABS2.xlsx-GATA1_targets_-_genesets-Unnamed_5

Genes (102): ABCA1 ADCY6 ADCY7 AGK ALPK3 ANGPT1 ANXA9 BCKDHB BSN CA1 CALCRL CDC14A CDH23 CDK6 CELA1 CELSR1 CELSR2 CEP164 CEP43 CLEC10A CRPPA CYFIP2 DNAH10 DNAH11 DNAH17 EEF2K EHF FBXL20 FRMPD1 GATA2 GNA14 GNAT2 GRHL2 HECTD4 HELB HIVEP3 ICA1L ICAM2 IGF1R IL33 INF2 IQGAP2 ITPRIP KCNC4 KIT LIMD1 LYL1 LYRM9 MAP1A MAP3K6 MAPK1 MECP2 MED28 MMP14 MRE11 MTHFD1 NCBP3 NDUFS1 NFASC NFIX NOS1 NRDE2 PDCD11 PDZK1 POLR1E PPP1R12B PRRC2B PTPRS PTPRT PUS7L RAD51B RBM28 RCC2 SASH3 SDHC SDK1 SDK2 SLC41A3 SLC4A8 SLC7A7 SPRYD4 SPTBN1 SRCAP SRGAP1 SRM ST6GALNAC3 TAF1D TCEANC2 TCF3 TENM4 TGM2 TIMELESS TMCC3 TNXB UCK2 URB1 USP2 USP40 WWC2 ZBTB38 ZNF268 ZNF710
Column: 2019_239970_BOUSSAID_SUPPL_TABS2.xlsx-GATA1_targets_-_genesets-Unnamed_7

Genes (151): ABHD11 ADCY1 AP1M1 APC2 APOC1 ATG101 BAHCC1 BCL9L BPIFA1 BSN C11orf68 C1orf122 CACNA1I CCDC12 CCDC124 CCS CD99L2 CDKN2D CELSR3 CENPM CEP250 CHST12 CIB1 CIITA CLEC11A CLIC1 CMTM4 COMMD4 COMTD1 CUEDC2 DCHS1 DCTPP1 DIDO1 DISP2 DPCD EIF4EBP1 EIF6 ELOB ELOVL1 EMC9 ENSA EPN1 EXOSC5 FAT2 FIS1 FOXK1 GET3 GFUS GP9 GPSM3 GPX1 GSTM2 GSTZ1 HBM HBQ1 HDHD3 HMBS HMCN2 HSPG2 HTT ICAM4 IER3 IL1RN INAFM1 KMT2D KRT19 LAT LRP1 LSM2 LSM7 LYL1 MAVS MDGA1 MDM4 MEGF8 MIF MLYCD MRPL14 MRPL27 MRPL37 MTO1 MUC12 MUC16 MUC5AC MUC5B MYL3 MYL6B NDUFA3 NDUFS6 NFKBIL1 NOP16 NQO2 NR2C2AP NSUN5 NUDT1 OBSCN ORAI2 PEX26 PFDN1 PKD1 PLEC PLEKHG3 PLEKHG4B PLXNA3 POLR1A PPIE PRDX2 PYM1 QTGAL RAB34 RFXANK RGMA RHOG SACK1F SDSL SF3B5 SFXN4 SLC35E3 SOCS1 SPEG SPTBN5 SSH1 STX4 SZT2 TACO1 TBC1D16 TECR TEP1 TEX264 TIMM10B TMEM192 TNRC18 TNS1 TRIM56 TRPM7 TSPAN14 TSPO TSR3 UBE2L6 UGGT1 UQCR11 VAMP8 WTIP YIF1B YPEL3 ZBTB8B ZFPL1 ZNF26 ZNF445 ZNF469 ZZEF1
Column: 2019_239970_BOUSSAID_SUPPL_TABS3.xlsx-Sheet_1-Unnamed_1

Genes (401): AAMDC ABRACL ADISSP AGTRAP AIF1 AIG1 AIMP2 AKAP19 ALG5 AMDHD2 ANP32B ANTKMT AP1S3 AP2S1 APCS APEX1 APOA1 APOA2 APOD APOH APOO APOOL APRT ARF5 ARHGDIB ARPC3 ARV1 ATP5F1C ATP5F1D ATP5IF1 ATP5ME ATP5MK ATP5PD ATP5PF ATP5PO ATP6V1G1 BAG2 BANF1 BCCIP BCL2L15 BLOC1S2 BLVRA BLVRB BOLA3 BRMS1 BST2 BTF3 C1QBP C6orf136 CALML5 CBR1 CCDC134 CCL2 CCNH CD320 CD3D CDC34 CELA2B CFDP1 CHAC2 CHIC2 CHLSN CHMP2A CIAO2B CINP CKS2 CLDN7 CMC2 CMSS1 CMTM5 CNPY2 COA6 COMMD10 COMMD8 COQ2 COX17 COX4I1 COX5B COX6C COX7A2 COX7C CRELD2 CRYM CSTA CTSG CTXN1 CXCL2 CYBA CYSTM1 DAD1 DCD DCPS DCTN6 DCUN1D5 DDX39A DECR1 DGUOK DHPS DHRS1 DPY30 DUSP12 DYNLL1 DYNLT1 ECH1 EEF1AKMT2 EIF1AY ELANE EMC4 EMD ENY2 ERH ESD ETFB EXOSC1 EXOSC7 FABP5 FAIM FAM50A FAU FBL FCGR2A FDPS FHIT FIBP FKBP2 FTL GABARAPL2 GADD45A GAMT GAPDHS GAR1 GCHFR GGCT GLRX GLRX3 GNG10 GNG5 GON7 GP6 GPX4 GSTO1 GTF3A GTSF1 GUK1 GYPB H1-4 H2AZ2 HAUS1 HAX1 HBB HBD HBE1 HBG1 HEBP1 HES1 HIGD2A HINT1 HINT2 HMGN1 HMGN3 HPRT1 HSD17B7 HSPB1 HSPE1 IAH1 IFITM3 IFT25 IGFL2 INO80C ISCU ISG15 ISG20 ITPA KGD4 KRT18 L3HYPDH LAMTOR4 LAMTOR5 LDHB LGALS1 LGALS3 LITAF LSM1 LSM6 LUC7L LXN MED30 MGST1 MIX23 MOB2 MORN2 MPST MPV17 MRPL1 MRPL12 MRPL13 MRPL16 MRPL18 MRPL19 MRPL20 MRPL21 MRPL28 MRPL32 MRPL33 MRPL40 MRPL46 MRPL47 MRPL53 MRPL54 MRPS12 MRPS18A MRPS28 MRPS31 MRPS34 MRPS6 MRPS9 MS4A2 MT1X MT2A MTFP1 MTHFS MTRES1 MYL1 NAA20 NAGK NDUFA11 NDUFA12 NDUFA13 NDUFA7 NDUFAB1 NDUFAF2 NDUFB11 NDUFB4 NDUFB5 NDUFB7 NDUFB8 NDUFB9 NDUFS3 NDUFS4 NDUFS5 NDUFS7 NDUFS8 NOL7 NOP10 NPM1 NTS OCIAD1 OIP5 OR4F17 OSTC OSTF1 PCNA PDLIM1 PFDN4 PFDN6 PFN1 PGLS PHPT1 PIN1 PIN4 PIP PLGRKT PMM1 PMVK POLE4 POLR1H POLR2L POMP PPA1 PPBP PPIH PPP1CA PPP1R14A PQBP1 PRDX4 PRIM1 PRMT1 PSMA2 PSMA6 PSMB1 PSMB10 PSMB4 PSMB6 PSMD6 PSME1 PSME2 PTGR1 PTRH2 PYCARD RAB33A RABEPK RABGGTB RBIS RENBP REXO2 RGCC RHEBL1 RIDA RNF113A RNF181 RPL19 RPL3 RPL35 RPL36AL RPL9 RPLP0 RPS10 RPS11 RPS18 RPS19BP1 RPS20 RPS24 RPS29 RPS4Y1 RPS6 RPS9 RSRC1 S100A10 S100A11 S100A6 S100A7 S100A9 SAP30 SDHB SEC61B SFN SKIC8 SLC25A5 SMIM1 SNRPA1 SNRPD2 SNRPF SPCS1 SRGN SRP14 SRSF9 SS18L2 STAP1 STATH STUB1 STX10 STX8 SUB1 TAGLN3 TALDO1 TAS2R19 TATDN1 TAX1BP3 TBCA TCEAL4 TEX13A TEX9 THOC6 TIAL1 TIMM17B TIMM9 TIMP1 TMED3 TMED9 TMEM14C TMEM160 TMEM205 TMEM230 TMEM256 TMSB15A TMUB1 TNNI3 TOMM5 TOMM6 TPGS1 TPM1 TPM2 TPM4 TPSG1 TRAPPC1 TRAPPC13 TRIR TRMT112 TSPY2 TST TTC32 TTC9C TTR TXN TXNL1 UBE2C UBE2T UBL5 UBXN1 UBXN8 UCHL3 UNC50 UQCRH UROD UROS VDAC2 VDAC3 VPS28 YIF1A YJU2 ZNHIT2
Column: 2019_239970_BOUSSAID_SUPPL_TABS3.xlsx-Sheet_1-Unnamed_3

Genes (97): ABCA1 AKAP6 ANKRD12 AP5M1 C6orf89 CDH7 CGGBP1 CHD6 CHD9 CMYA5 COL6A3 COPS5 CTNNA3 DCXR DICER1 DNPH1 DPM3 DYNC1H1 EEF1B2 EIF3K EXOSC4 FBN1 FN3K FREM2 GABRA4 GTF3C6 GUCY1A2 KALRN KRTCAP2 LIN37 LPA METTL5 MGST3 MPG MRPL39 MUC3A MYEF2 NAA38 NBEAL1 NDUFB1 NDUFB3 NDUFV2 NF1 NFKBIB PAFAH1B3 PDCD2L PDCD5 PFDN2 POLR2I PREX2 PRSS3 PSMA3 PSMA7 PSMB3 RAET1E RANBP1 RFC4 RNASET2 ROMO1 RPL10A RPL11 RPL12 RPL17 RPL18 RPL24 RPL30 RPL36 RPL36A RPL5 RPL7A RPL8 RPLP2 RPS13 RPS15 RPS16 RPS21 RPS25 RPS8 RSF1 RYR2 SLIRP SPAG4 SURF2 TAS2R50 TBCB TFPT THSD7A TPRKB UBR5 UNC13C UNC80 USP34 UXT XIRP2 ZFHX3 ZFHX4 ZNF793
Column: 2019_239970_BOUSSAID_SUPPL_TABS3.xlsx-Sheet_1-Unnamed_5

Genes (64): AKAP9 ALMS1 ANKRD17 APC ASPM ATRX BDP1 BIRC6 BLTP1 BOD1L1 BPTF BRWD1 BRWD3 CLVS2 CPLANE1 CRYBG3 CSMD3 DMD DMXL1 DMXL2 DNAH1 DNAH3 DNAH5 DNAH6 DNAH7 DNAH8 DNHD1 DST DYNC2H1 EYS FAT4 FLG FRYL FSIP2 HERC1 HMCN1 IGSF10 LAMA3 LAMA5 LRP1B LYST MED13 MYCBP2 NEB NIPBL PCLO PHIP RANBP2 RELN REV3L RYR3 SACS SLITRK5 TEX15 TMEM106B USP9Y UTRN VCAN VPS13A VPS13C VWC2 WDFY3 ZDBF2 ZNF292
Column: 2019_239970_BOUSSAID_SUPPL_TABS3.xlsx-Sheet_1-Unnamed_7

Paper: PMC7927886
